Paper: PMC9715694
Gene lists read by software from the paper's tables and supplementary files (Rummagene). Names were converted to human gene symbols, whatever the organism studied; row order is not kept.

Column: 41598_2022_25356_MOESM2_ESM.pdf-0-Primer_name
Caption: genes related to lipid metabolism were identified. All websites used are shown in table **S1**  Supplementary Tables
Genes (5): ADH1C, APEX1, CYP2C9, ME1, S100A10
